Paper: PMC10565876 (part 16 of 21)
Gene lists read by software from the paper's tables and supplementary files (Rummagene). Names were converted to human gene symbols, whatever the organism studied; row order is not kept.

Column: mmc5.xlsx-TLE2-PreyGene
Caption: Supplemental Table S5
Genes (1051): AAK1, ABCD3, ABCF1, ABCF2, ABCF3, ABI1, ABLIM1, ACAA2, ACACA, ACOT1, ACTN1, ACTN3, ACTN4, ADAR, ADD1, ADD3, AFG3L2, AGFG1, AGPS, AHCY, AHCYL1, AHNAK, AHNAK2, AHSA1, AIMP2, AIP, AKAP1, AKAP4, ALDH18A1, ALDH3A2, ALMS1, ALYREF, AMPD2, ANKFY1, ANKHD1, ANKRD17, ANKRD28, ANKRD40, ANKRD52, ANLN, ANXA1, ANXA2, AP1G1, AP3B1, AP3D1, APBB1, APEH, API5, ARAP3, ARCN1, ARF3, ARFGAP1, ARFGAP2, ARFGAP3, ARFIP1, ARFIP2, ARHGAP29, ARHGEF28, ARHGEF40, ARL6IP4, ARPIN, ASCC3, ASNS, ASPSCR1, ATG2B, ATP1A1, ATP1B3, ATP5F1A, ATP5F1B, ATP6V1A, ATXN1L, ATXN2L, BAG2, BAG3, BAG6, BAIAP2, BAIAP2L1, BAZ1A, BCAS2, BCAS3, BCL2L2, BIRC6, BMS1, BOP1, BRAP, BRIP1, BRIX1, BUB1B, BZW1, CACYBP, CAD, CALD1, CALM3, CAMSAP1, CAMSAP2, CAP1, CAPRIN1, CAPZA1, CAPZA2, CAPZB, CAT, CAV1, CAVIN1, CBL, CBY2, CCAR1, CCAR2, CCDC22, CCDC25, CCDC50, CCDC6, CCDC85C, CCT2, CCT3, CCT4, CCT6A, CCT7, CCT8, CCZ1, CD2AP, CD44, CDC23, CDC37, CDC5L, CDK4, CDK5RAP2, CDKL3, CDV3, CEP192, CEP44, CEP55, CEP63, CEP85, CEP97, CFL1, CHAMP1, CHD4, CHD6, CHD7, CHERP, CHMP2B, CHMP5, CHORDC1, CIP2A, CKAP5, CLINT1, CLIP1, CLMN, CLOCK, CLTC, CLTCL1, CLUH, CNDP2, CNN2, CNN3, CNOT1, CNOT12, CNOT4, CNTN2, COMMD8, COPA, COPB1, COPG2, COPS3, COPZ1, CORO1B, CORO1C, CPEB4, CPNE3, CPSF3, CPSF6, CPT1B, CRK, CRKL, CROCC, CRYBG3, CSDE1, CSE1L, CSRP1, CSTF2, CSTF2T, CSTF3, CTNNA1, CTNNB1, CTNND1, CTPS1, CTTN, CTTNBP2NL, CYFIP1, CYLD, DAB2, DARS1, DBN1, DBNL, DCAF13, DCP1A, DCP1B, DCTN1, DCTN2, DDHD1, DDX1, DDX10, DDX17, DDX18, DDX21, DDX27, DDX3X, DDX42, DDX47, DDX5, DDX54, DDX6, DEK, DENND2A, DHRS2, DHX15, DHX29, DHX9, DLG1, DLG5, DLGAP5, DNAJA1, DNAJA2, DNAJB1, DNAJC13, DNAJC7, DNM1, DNM1L, DNMBP, DNMT1, DOK1, DPYSL2, DPYSL3, DPYSL4, DSC1, DSG1, DSG2, DSP, DVL1, DVL2, DVL3, DYNC1H1, DYNC1LI1, EBNA1BP2, ECD, ECT2L, EDC4, EDF1, EEF1A1, EEF1A2, EEF1B2, EEF1D, EEF1G, EEF2, EFHD2, EFTUD2, EHBP1, EHBP1L1, EIF2A, EIF2B4, EIF2S1, EIF2S2, EIF3A, EIF3B, EIF3C, EIF3D, EIF3F, EIF3G, EIF3M, EIF4A1, EIF4B, EIF4G2, EIF4H, EIF5, EIF5A, ELOC, ELP4, ENAH, ENO1, EPB41, EPG5, EPN2, EPRS1, EPS15, EPS15L1, EPS8L2, ERBIN, ERC1, ERC2, ERCC6L, ERH, ESYT1, ETF1, ETFA, EXOC3, EXOC4, EXOSC10, EXOSC9, EZR, FAM193A, FAM91A1, FARSB, FASN, FAU, FBL, FBXL4, FEN1, FERMT2, FHOD1, FKBP4, FLNA, FLNB, FLNC, FN1, FNBP4, FTSJ3, FUBP1, FUBP3, FUS, FXR1, G3BP1, G6PD, GAK, GANAB, GAPDH, GART, GCC2, GCN1, GEMIN5, GGA3, GIGYF1, GIGYF2, GIPC1, GLI2, GLMN, GMPS, GNAO1, GNL3, GOLGA2, GOLGA3, GORASP2, GPHN, GPN1, GRPEL1, GSDME, GSE1, GSR, GTF2A1, GTF3C1, GTF3C5, GYG1, H1-0, H1-1, H1-10, H1-2, H1-4, H2AC18, H2AZ2, H2BC13, H3C1, H4C1, HAUS6, HBS1L, HCFC1, HDAC2, HDAC6, HDLBP, HELZ, HEXIM1, HGS, HLCS, HNRNPA0, HNRNPA1, HNRNPA2B1, HNRNPA3, HNRNPAB, HNRNPC, HNRNPD, HNRNPDL, HNRNPF, HNRNPH3, HNRNPK, HNRNPL, HNRNPM, HNRNPR, HNRNPU, HP1BP3, HS1BP3, HSP90AA1, HSP90AB1, HSP90B1, HSPA1A, HSPA4, HSPA5, HSPA6, HSPA8, HSPA9, HSPB1, HSPD1, HSPE1, HSPH1, HUWE1, IARS1, IARS2, IBTK, IDH1, IFI16, IFIT5, IFT172, IFT74, IGBP1, IGF2BP2, IK, ILF3, INF2, INTS9, IP6K1, IPO5, IPO7, IPO9, IRAK1, IST1, ITPRID2, ITSN1, JMJD1C, JPT1, JUP, KANK2, KARS1, KATNA1, KDM3B, KEAP1, KHDRBS1, KHSRP, KIAA1217, KIAA1671, KIF11, KIF13B, KIF14, KIF15, KIF2A, KIF5B, KLC1, KLC2, KNL1, KNTC1, KPNA2, KPNA5, KPNB1, KPRP, KRT18, KTN1, LARP1, LARP4, LARS1, LAS1L, LASP1, LBR, LDHA, LDHB, LGALS1, LIMA1, LIMD1, LLGL1, LMNA, LPP, LRBA, LRP1B, LRRC59, LRRFIP1, LSG1, LSM14B, LUC7L2, LUZP1, MACF1, MAD2L2, MAGEA4, MAGEB2, MAGED2, MAP1B, MAP3K20, MAP4, MAP4K4, MAPRE1, MAST4, MATR3, MAVS, MB21D2, MCCC1, MCCC2, MCM3, MCM4, MCM5, MCM6, MCM7, MCRIP1, MDC1, MIA3, MICAL3, MIS18A, MISP, MKI67, MPRIP, MRE11, MRTFB, MSH6, MSN, MSRB3, MTHFD1, MTHFD1L, MTMR2, MUC16, MVP, MYBBP1A, MYH14, MYH9, MYL12A, MYLK, MYO1B, MYO1C, MYO6, N4BP1, N4BP2, NACA, NACC1, NANP, NAP1L1, NAP1L4, NASP, NAT10, NAV1, NBAS, NCAPD2, NCAPG, NCAPH, NCK1, NCKAP5L, NCOA3, NCOR2, NDC80, NEDD4L, NEK9, NELFCD, NES, NF2, NFAT5, NFATC1, NFIB, NFKB1, NFKB2, NFKBIE, NIFK, NMT1, NOB1, NOL11, NOL4, NOLC1, NONO, NOP2, NOP56, NOP58, NPEPPS, NPLOC4, NPM1, NRBF2, NSF, NSFL1C, NSUN2, NT5C2, NUCLEOLIN, NUDC, NUDCD3, NUDT21, NUMA1, NUMB, NUMBL, NUP107, NUP133, NUP155, NUP160, NUP214, NUP37, NUP54, NUP62, NUP88, NUP93, NUP98, OCIAD1, ORC2, OSBPL11, OTUB1, OTUD4, OXSR1, PA2G4, PABPC1, PABPC4, PACSIN2, PAGE2, PAICS, PALD1, PALLD, PALM2AKAP2, PARD3, PARP1, PARP4, PASK, PATJ, PATL1, PBK, PC, PCBP1, PCBP2, PCCA, PCCB, PCDHAC2, PCK2, PCLO, PCM1, PCNP, PCNT, PDAP1, PDCD5, PDCD6IP, PDCL, PDCL3, PDIA3, PDIA6, PDLIM4, PDLIM5, PDLIM7, PDS5A, PEA15, PES1, PEX5, PFAS, PFDN2, PFDN6, PFKL, PGAM1, PGRMC2, PHACTR4, PHB2, PHGDH, PHLDB1, PICALM, PIH1D1, PIK3AP1, PIK3C2A, PIKFYVE, PKM, PLAA, PLEC, PLEKHA5, PLEKHG3, PLIN3, PMS1, POLD1, POLD3, POLDIP3, POLR2A, POLR2B, POU2F1, PPFIBP1, PPIA, PPIB, PPID, PPME1, PPP1CA, PPP1CB, PPP1R13L, PPP2R3A, PPP3CA, PPP4R1, PPP4R3A, PPP6R3, PRDX1, PRDX3, PRDX6, PREX1, PRKDC, PRMT7, PRPF19, PRPF40A, PRPF8, PRPSAP2, PRRC1, PRRC2A, PRRC2C, PRUNE1, PSMC2, PSMD1, PSMD12, PSMD2, PSMD4, PSMD8, PSME3IP1, PSPC1, PTBP1, PTK2, PTPN1, PTPN12, PTPN23, PUF60, PUM1, PXN, PYCR1, PYGL, QRICH1, QSER1, RAB10, RAB11FIP5, RAB7A, RACK1, RAD23B, RAI14, RAN, RANBP1, RANBP2, RANBP3, RANGAP1, RAPGEF6, RARS1, RASAL2, RASSF2, RASSF8, RBM10, RBM12, RBM14, RBM22, RBM27, RBM39, RBM4, RBMX, RC3H1, RDX, RECQL, RELA, RFC1, RHOT2, RIC8A, RIN1, RIPK1, RNF213, RNF214, ROCK2, RPA1, RPAP3, RPL10, RPL11, RPL13, RPL13A, RPL14, RPL15, RPL18, RPL18A, RPL19, RPL21, RPL22, RPL23, RPL23A, RPL24, RPL26, RPL27, RPL27A, RPL28, RPL29, RPL3, RPL31, RPL32, RPL34, RPL36, RPL38, RPL4, RPL6, RPL7, RPL7A, RPL8, RPL9, RPLP2, RPN1, RPS11, RPS12, RPS13, RPS14, RPS15A, RPS16, RPS18, RPS19, RPS2, RPS20, RPS21, RPS23, RPS24, RPS25, RPS26, RPS27, RPS3, RPS3A, RPS4X, RPS6, RPS6KA1, RPS7, RPS8, RPS9, RPSA, RRBP1, RRM2, RRP12, RSL1D1, RTCB, RTN4, RUFY1, RUNX2, RUVBL1, RUVBL2, S100A11, SACK1G, SAFB, SALL3, SAP30BP, SART1, SCAF4, SCFD1, SCYL2, SEC16A, SEC23IP, SEC24B, SEC24C, SEC31A, SEH1L, SEL1L3, SERBP1, SET, SF1, SF3A1, SF3A3, SF3B1, SF3B2, SF3B3, SFPQ, SH3KBP1, SH3PXD2B, SHC1, SHTN1, SIPA1, SIPA1L1, SKA3, SLAIN2, SLC25A27, SLC25A3, SLC25A5, SLC26A7, SLC3A2, SLK, SMAP1, SMAP2, SMARCA5, SMARCE1, SMCHD1, SMCR8, SMG7, SNAP23, SNAP29, SND1, SNRPD1, SNRPD3, SNW1, SNX1, SNX2, SNX29, SNX8, SNX9, SON, SPAG5, SPATA24, SPTAN1, SPTBN1, SPTBN2, SQSTM1, SRP54, SRP68, SRP72, SRRM2, SRSF11, SRSF3, SRSF7, ST13, STAM, STAM2, STAT1, STAT2, STAT3, STAU1, STAU2, STBD1, STIP1, STK38, STMN1, STRAP, STRIP1, STRN, STRN3, STRN4, STX5, STXBP4, SUB1, SUGT1, SUPT5H, SWAP70, SYNCRIP, SYNE1, SYNJ1, SYNJ2, SYNPO, SYNRG, TACC3, TAF7, TAGLN, TAGLN2, TANC1, TANGO6, TARDBP, TBC1D15, TBC1D2B, TBC1D5, TBC1D8, TBCE, TBK1, TCERG1, TCOF1, TCP1, TFCP2, TFIP11, TGM2, THOC7, TIPRL, TJP1, TK1, TKT, TLE1, TLE2, TLN1, TMEM33, TMOD3, TNIP1, TNPO1, TNRC6B, TNS3, TOMM34, TOP2A, TOX4, TP53BP2, TPD52, TPD52L2, TPM3, TPR, TPX2, TRAK2, TRAPPC9, TRIM25, TRIM28, TRIM56, TRIP6, TSC1, TSC22D4, TTC1, TTC4, TTF2, TTI1, TTN, TUBA1B, TUBA1C, TUBA3E, TUBB, TUBB3, TUBB6, TUBGCP3, TUFM, TWF1, TWF2, TXLNA, TXNDC9, TXNL1, TYMS, U2AF2, U2SURP, UBA1, UBAP1, UBAP2, UBAP2L, UBC, UBE2O, UBP1, UBR5, UFD1, UNC45A, UPF1, URI1, USO1, USP10, USP14, USP15, USP54, USP7, UTRN, VARS1, VAT1, VBP1, VCP, VCPIP1, VDAC1, VDAC2, VIM, WARS1, WBP11, WDR1, WDR36, WDR43, WIPI1, WIPI2, WNK1, WWOX, XIAP, XPO1, XRCC6, XRN1, YAP1, YARS1, YBX3, YEATS2, YLPM1, YTHDF1, YTHDF2, YTHDF3, YWHAB, ZBTB33, ZBTB35, ZC3H15, ZC3H4, ZC3H7A, ZC3HAV1, ZDBF2, ZFYVE1, ZGRF1, ZNF185, ZNF207, ZNF598, ZNF609, ZNF638, ZW10, ZYX

Column: mmc5.xlsx-TLE3-Prey
Caption: Supplemental Table S5
Genes (1253): AAK1, AASDH, AASDHPPT, ABCF2, ABI2, ABLIM1, ABR, ACACA, ACACB, ACBD3, ACIN1, ACOT1, ACTN1, ACTN3, ADAR, ADNP, ADSL, AFF4, AGFG1, AGFG2, AHCTF1, AHDC1, AHNAK, AHNAK2, AHSA1, AKAP8, AKAP8L, AKAP9, ALG13, ALK, ALMS1, ALYREF, ANAPC4, ANK3, ANKHD1, ANKHD1-EIF4EBP3, ANKRD12, ANKRD17, ANKRD40, ANLN, ANP32E, ANXA1, ANXA2, APBB1, API5, ARF3, ARF4, ARFGAP1, ARFGAP2, ARFGAP3, ARHGEF10, ARHGEF11, ARID1A, ARID1B, ARID2, ARID3B, ARID5B, ARL2, ARNT, ARPIN, ASXL2, ATF3, ATG2B, ATN1, ATP5F1A, ATP6V1A, ATXN1, ATXN1L, ATXN2, ATXN2L, AUTS2, BACH1, BAG3, BAZ2A, BAZ2B, BBX, BCCIP, BCL11B, BCL2L2, BCL9, BCL9L, BCOR, BCORL1, BMP2K, BOD1L1, BRAP, BRCA2, BRD4, BRD8, BRIP1, BTAF1, BUB1B, BUB3, CACTIN, CACUL1, CACYBP, CAD, CALD1, CALM3, CAMK4, CAPN15, CAPZA1, CAPZA2, CAPZB, CBFB, CBL, CBLL1, CBX3, CCAR1, CCAR2, CCDC174, CCDC25, CCDC50, CCDC6, CCNK, CCNT1, CCNT2, CCT2, CCT5, CCT6A, CCT8, CD2AP, CD2BP2, CDC23, CDC27, CDC5L, CDC73, CDCA5, CDK11B, CDK12, CDK2, CDK7, CDKN2AIP, CDV3, CEBPB, CECR2, CELF1, CEP131, CEP170, CEP85, CEP97, CFDP1, CFL1, CHAMP1, CHD3, CHD4, CHD6, CHD7, CHD8, CHD9, CHERP, CHMP4B, CHMP5, CHORDC1, CHTF18, CIAPIN1, CIC, CIP2A, CIZ1, CKAP5, CLIC1, CLINT1, CLIP1, CLOCK, CLTC, CMTR1, CNDP2, CNN2, CNN3, CNOT1, CNOT12, CNOT4, CNTN2, COIL, COL12A1, COMMD8, COPG2, COPRS, COPS3, COPZ1, COPZ2, CORO1B, CPNE3, CPSF1, CPSF3, CPSF6, CPSF7, CPVL, CREB1, CREB5, CREBBP, CRK, CRKL, CRNKL1, CRTC2, CRTC3, CRYBG2, CSDE1, CSE1L, CSNK2B, CSRP1, CSTB, CSTF2, CSTF2T, CTBP2, CTCF, CTDP1, CTNNA1, CTNNBL1, CTNND1, CTPS1, CTTN, CUEDC2, CUX1, CWC15, CWC22, CWC27, CWF19L1, CWF19L2, CYFIP2, CYLD, DAB2, DAZAP1, DBN1, DBNL, DCD, DCP1A, DCP1B, DDHD1, DDX17, DDX21, DDX42, DDX5, DDX54, DENND4C, DFFA, DHPS, DHX15, DHX29, DHX38, DHX8, DHX9, DIAPH2, DICER1, DIDO1, DKC1, DLGAP5, DNAAF2, DNAJB1, DNAJC17, DNAJC7, DNAJC8, DNAJC9, DNM2, DNMBP, DNMT1, DOK1, DOT1L, DPYSL2, DPYSL3, DPYSL4, DSG1, DSP, DUS2, DUT, DVL2, DVL3, DYNC1H1, DYRK2, EBF3, EDF1, EEF1A1, EEF1A2, EEF1D, EEF1G, EEF2, EFHD2, EGR1, EHD1, EIF2A, EIF2S1, EIF3F, EIF4A1, EIF4B, EIF4E2, EIF4ENIF1, EIF4G2, EIF4H, EIF5, EIF5A, ELF2, ELK3, ELOA, ELOC, EMSY, ENO1, EP300, EP400, EPHA2, EPS15, EPS15L1, EPS8L2, ERBIN, ERC1, ERCC5, ERCC6L, ERF, ERG, ERH, ESF1, ESS2, ETS1, ETV3, ETV4, ETV6, EWSR1, EXOSC10, EYA3, EZR, FAAP20, FAM135A, FAM193A, FAM222B, FAM50A, FAM91A1, FASN, FBRS, FBRSL1, FEN1, FHOD1, FIGN, FIGNL1, FIP1L1, FKBP4, FLNA, FLNB, FLNC, FLYWCH2, FNBP4, FOSL1, FOXJ2, FOXK1, FOXK2, FOXM1, FOXO1, FRMPD3, FUBP1, FUBP3, FUS, G3BP1, GABPA, GAPDH, GATAD2A, GATAD2B, GEMIN5, GGA3, GIGYF1, GIGYF2, GINS1, GLI2, GLO1, GLOD4, GMEB2, GMPS, GPALPP1, GPATCH1, GPATCH11, GPATCH8, GPKOW, GPN1, GPS2, GSDME, GSE1, GTF2A1, GTF2E1, GTF2E2, GTF2F1, GTF2F2, GTF2I, GTF3C4, GTF3C5, H1-0, H1-2, H1-4, H2BC18, H3-4, H4C1, HAT1, HAUS6, HBS1L, HCFC1, HDAC5, HDAC6, HDAC9, HDGF, HDGFL2, HELZ, HEXIM1, HGS, HINT1, HIVEP1, HIVEP2, HLCS, HLTF, HMGB1, HNRNPA0, HNRNPA1, HNRNPA2B1, HNRNPA3, HNRNPAB, HNRNPC, HNRNPD, HNRNPDL, HNRNPF, HNRNPH1, HNRNPH2, HNRNPH3, HNRNPK, HNRNPL, HNRNPM, HNRNPR, HNRNPU, HOXC13, HOXC8, HP1BP3, HS1BP3, HS2ST1, HSF1, HSP90AA1, HSP90AB1, HSPA1A, HSPA4, HSPA5, HSPA6, HSPA8, HSPA9, HSPB1, HSPH1, HTATSF1, IBTK, IFI16, IFIT5, IFT172, IFT74, IGBP1, IGF2BP2, IGF2R, IK, ILF3, ILKAP, INO80D, INPPL1, INTS1, INTS10, INTS12, INTS13, INTS4, INTS9, IP6K1, IP6K2, IPO7, IPO8, IRAK1, IRF2BP1, IRF2BP2, IRF2BPL, IRX3, ISY1, ITPRID2, JMJD1C, JPT1, JUN, JUNB, JUND, JUP, KALRN, KANSL3, KDM1A, KDM2B, KDM3A, KDM3B, KDM6A, KEAP1, KHDC4, KHSRP, KIAA1143, KIAA1217, KIF16B, KIF23, KIF2A, KIF2C, KIF4A, KIF5B, KLF5, KMT2A, KMT2D, KMT2E, KNL1, KPNA1, KPNA3, KPRP, KRT17, KRT18, L3MBTL3, LARP1, LASP1, LCOR, LDB1, LDHA, LDHB, LENG8, LGALS1, LIG1, LIMA1, LIMD1, LIN54, LIX1L, LMNA, LPP, LRBA, LRPPRC, LRTM3, LSM14B, LUC7L3, LYPLA2, LZIC, MACF1, MAD2L2, MAGEA4, MAGED1, MAGED2, MAGOHB, MAML1, MAP1A, MAP1B, MAP2K3, MAP3K20, MAP4, MAPRE1, MARF1, MARK2, MASTL, MATR3, MBNL1, MCCC1, MCM3, MCM3AP, MCM4, MDC1, ME2, MED1, MED12, MED15, MED23, MED6, MEF2D, METTL14, METTL3, MFAP1, MGA, MIA3, MICAL3, MIDEAS, MISP, MITF, MKI67, MLF2, MLH1, MLLT1, MLLT10, MLLT6, MNAT1, MNT, MORC4, MPRIP, MRE11, MRTFB, MSANTD2, MSH2, MSH6, MSRB3, MTA1, MTA2, MTF1, MTHFD1, MTUS1, MVP, MYBL2, MYH14, MYH7B, MYH9, MYL12A, MYSM1, N4BP1, N4BP2, NAB2, NACA, NACC1, NACC2, NANP, NAP1L1, NASP, NAT10, NBN, NCAPH, NCK1, NCOA1, NCOA2, NCOA3, NCOA6, NCOR1, NCOR2, NDRG1, NDRG3, NECAP1, NEDD4L, NEDD8, NEK9, NELFA, NELFCD, NELFE, NES, NF1, NFAT5, NFATC1, NFIA, NFIB, NFIC, NFIX, NFKB2, NFKBIE, NFRKB, NIPAL4, NIPBL, NKX2-5, NME2, NMT1, NOB1, NOL11, NONO, NOP2, NOSIP, NPAT, NPEPPS, NPLOC4, NPM1, NR0B1, NR2C1, NR2C2, NR3C1, NRBF2, NSFL1C, NSRP1, NUCKS1, NUCLEOLIN, NUDC, NUDCD3, NUDT2, NUDT21, NUDT5, NUFIP2, NUMA1, NUMB, NUMBL, NUP107, NUP133, NUP153, NUP214, NUP37, NUP50, NUP54, NUP58, NUP62, NUP88, NUP98, NYNRIN, OASL, OGA, OGT, ORC2, OSBPL9, OTUD4, OTUD5, PABPC1, PABPN1, PAGE2, PAICS, PAK2, PALLD, PAPOLA, PAPOLG, PAPSS1, PARP1, PARP12, PARP4, PASK, PATL1, PAXBP1, PBK, PC, PCBP1, PCBP2, PCBP4, PCCA, PCCB, PCF11, PCLO, PCM1, PCMT1, PCNP, PDAP1, PDCD4, PDCD5, PDLIM4, PDLIM5, PDLIM7, PDS5A, PES1, PEX5, PFDN2, PFKFB2, PFKL, PGAM1, PGRMC2, PHAX, PHB2, PHC1, PHC3, PHF20L1, PHF3, PHKA1, PHRF1, PIAS1, PICALM, PIH1D1, PIK3CG, PIKFYVE, PKM, PLAA, PLEC, PLEKHA5, PLIN3, PLRG1, PML, PMS1, PMS2, PNISR, PNN, POGZ, POLD1, POLD3, POLDIP3, POLH, POLR2A, POLR2B, POM121, POM121C, POU2F1, PPFIBP1, PPIA, PPID, PPIL2, PPIL4, PPIP5K2, PPM1B, PPM1G, PPME1, PPP1CA, PPP1R10, PPP1R13L, PPP2R3A, PPP4R1, PPP4R3A, PPP4R3B, PPP6R3, PPWD1, PQBP1, PRCC, PRDM2, PRDX1, PRDX6, PREX1, PRKDC, PRMT7, PROSER1, PRPF3, PRPF31, PRPF4, PRPF40A, PRPF40B, PRR12, PRRC1, PRRC2A, PRRC2B, PRRC2C, PRUNE1, PSMD1, PSMD12, PSMD4, PSMD8, PSME3, PSME3IP1, PSPC1, PTAR1, PTBP1, PTK2, PTPN11, PTPN12, PTPN2, PTPN23, PUF60, PUS7, PXN, PYGO2, QKI, QRICH1, RAB1A, RACK1, RAD18, RAD21, RAD54L2, RAF1, RAN, RANBP2, RANBP3, RANGAP1, RARS1, RAVER1, RAVER2, RB1, RBBP6, RBBP7, RBBP8, RBM10, RBM11, RBM12, RBM12B, RBM14, RBM17, RBM20, RBM22, RBM25, RBM26, RBM27, RBM33, RBM39, RBM4, RBM5, RBM6, RC3H1, RCC2, RECQL, RELA, RERE, RFC1, RFC4, RFX1, RGPD8, RIC8A, RING1, RIPK1, RNF113A, RNF216, RNGTT, RNMT, RPA1, RPAP3, RPL11, RPL14, RPL15, RPL18, RPL18A, RPL24, RPL27A, RPL28, RPL3, RPL4, RPL6, RPL8, RPL9, RPLP2, RPRD2, RPS11, RPS15A, RPS21, RPS23, RPS27, RPS3, RPS3A, RPS6, RPS6KA1, RPS8, RPUSD2, RREB1, RRP12, RSBN1, RSBN1L, RSRC2, RTCB, RTF1, RTN4, RUNX1, RUNX2, RUSC2, RUVBL1, RXRA, S100A11, SACK1H, SAFB, SAFB2, SAGE1, SALL1, SAMD9, SAMD9L, SAMHD1, SAP130, SAP30BP, SART1, SART3, SBNO1, SCAF1, SCAF11, SCAF4, SCAF8, SCML2, SCNN1D, SCYL2, SDCBP, SDE2, SEC13, SEC23IP, SEC24A, SEC24B, SENP6, SERBP1, SET, SETD2, SETX, SF1, SF3A1, SF3B1, SF3B2, SF3B3, SFPQ, SFSWAP, SH3PXD2B, SHC1, SIN3A, SIN3B, SIRT2, SIX4, SKA3, SLC10A3, SLC25A3, SLC25A5, SLC4A1AP, SLK, SLU7, SLX9, SMAP2, SMARCA2, SMARCA4, SMARCA5, SMARCAD1, SMARCAL1, SMARCC1, SMARCC2, SMARCD2, SMARCE1, SMCHD1, SMCR8, SMG7, SMNDC1, SMTN, SNAP29, SNRNP200, SNRPA1, SNRPB, SNRPC, SNRPD1, SNRPD2, SNRPD3, SNRPG, SNW1, SNX1, SNX2, SNX6, SON, SOX9, SP100, SP8, SPAG5, SPAG7, SPART, SPDL1, SPEN, SPTAN1, SPTBN1, SPTBN4, SQSTM1, SRCAP, SREK1, SRFBP1, SRP68, SRPRA, SRRM1, SRRM2, SRRT, SRSF11, SSB, SSBP4, SSH3, SSR1, SSRP1, ST13, STAG1, STAG2, STAM, STAM2, STAT1, STAT2, STAT3, STAT6, STIP1, STK38, STMN1, STRAP, STRIP1, STRN3, SUB1, SUGP1, SUGP2, SUGT1, SUPT5H, SUPT6H, SURF4, SVEP1, SWAP70, SYMPK, SYNE1, SYNJ1, SYNJ2, SYNRG, SYTL2, SZT2, TACC1, TAF1, TAF15, TAF2, TAF4, TAF6, TAF7, TAF9, TAGLN, TAGLN2, TANGO6, TAOK3, TARDBP, TASOR, TASOR2, TBC1D15, TBC1D8, TBCB, TBKBP1, TBX15, TBX3, TCERG1, TCF12, TCF20, TCF3, TCF7L2, TCOF1, TCP1, TDP2, TEAD1, TEAD4, TET1, TET2, TET3, TFCP2, TFDP1, TFE3, TFIP11, THOC2, THOC7, THRAP3, TIPRL, TJP1, TK1, TKT, TLE1, TLE2, TLE3, TLE5, TLK2, TLN1, TLN2, TMEM33, TMOD3, TMPO, TMSB10, TMSB4X, TNRC18, TNRC6A, TNRC6B, TNS1, TOP2A, TOX4, TP53BP1, TPR, TPX2, TRAF3IP2, TRERF1, TRIM28, TRIM33, TRIM37, TRIM56, TRIML2, TRIO, TRIP6, TRMT5, TRMT6, TRPS1, TSHZ3, TTC14, TTC9C, TTF2, TTN, TUBA1B, TUBA1C, TUBA3E, TUBB, TUBB3, TUBB6, TWF1, TWF2, TXN, TXNDC9, TXNL1, TXNRD1, U2AF1, U2AF2, U2SURP, UBA1, UBA3, UBAP1, UBAP2, UBAP2L, UBC, UBE2M, UBFD1, UBN1, UBN2, UBR5, UBXN7, UFD1, UIMC1, UNC45A, USP14, USP15, USP28, USP5, USP54, USP7, UTRN, VAT1, VBP1, VCPIP1, VDAC2, VEZF1, VGLL4, VIM, VPS25, VPS72, WAC, WAPL, WBP11, WBP4, WDHD1, WDR33, WDR36, WDR43, WDR5, WDR70, WIPI1, WIPI2, WRNIP1, WWOX, XAB2, XIAP, XIRP2, XPC, XRCC5, XRCC6, XRN1, XRN2, YAP1, YEATS2, YJU2, YKT6, YLPM1, YTHDF1, YTHDF2, YWHAB, YY1, ZBTB10, ZBTB21, ZBTB33, ZBTB35, ZBTB4, ZC3H11A, ZC3H14, ZC3H18, ZC3H4, ZC3H7A, ZCCHC8, ZDBF2, ZEB1, ZFAND3, ZFHX3, ZFR, ZFYVE1, ZGRF1, ZHX1, ZHX2, ZHX3, ZMIZ1, ZMIZ2, ZMYM1, ZMYM2, ZMYM4, ZNF143, ZNF148, ZNF185, ZNF207, ZNF217, ZNF280C, ZNF281, ZNF318, ZNF362, ZNF384, ZNF451, ZNF503, ZNF516, ZNF574, ZNF608, ZNF609, ZNF638, ZNF703, ZNF830, ZRANB2, ZSCAN18, ZYX

Column: mmc5.xlsx-TLE3-PreyGene
Caption: Supplemental Table S5
Genes (1252): AAK1, AASDH, AASDHPPT, ABCF2, ABI2, ABLIM1, ABR, ACACA, ACACB, ACBD3, ACIN1, ACOT1, ACTN1, ACTN3, ADAR, ADNP, ADSL, AFF4, AGFG1, AGFG2, AHCTF1, AHDC1, AHNAK, AHNAK2, AHSA1, AKAP8, AKAP8L, AKAP9, ALG13, ALK, ALMS1, ALYREF, ANAPC4, ANK3, ANKHD1, ANKRD12, ANKRD17, ANKRD40, ANLN, ANP32E, ANXA1, ANXA2, APBB1, API5, ARF3, ARF4, ARFGAP1, ARFGAP2, ARFGAP3, ARHGEF10, ARHGEF11, ARID1A, ARID1B, ARID2, ARID3B, ARID5B, ARL2, ARNT, ARPIN, ASXL2, ATF3, ATG2B, ATN1, ATP5F1A, ATP6V1A, ATXN1, ATXN1L, ATXN2, ATXN2L, AUTS2, BACH1, BAG3, BAZ2A, BAZ2B, BBX, BCCIP, BCL11B, BCL2L2, BCL9, BCL9L, BCOR, BCORL1, BMP2K, BOD1L1, BRAP, BRCA2, BRD4, BRD8, BRIP1, BTAF1, BUB1B, BUB3, CACTIN, CACUL1, CACYBP, CAD, CALD1, CALM3, CAMK4, CAPN15, CAPZA1, CAPZA2, CAPZB, CBFB, CBL, CBLL1, CBX3, CCAR1, CCAR2, CCDC174, CCDC25, CCDC50, CCDC6, CCNK, CCNT1, CCNT2, CCT2, CCT5, CCT6A, CCT8, CD2AP, CD2BP2, CDC23, CDC27, CDC5L, CDC73, CDCA5, CDK11B, CDK12, CDK2, CDK7, CDKN2AIP, CDV3, CEBPB, CECR2, CELF1, CEP131, CEP170, CEP85, CEP97, CFDP1, CFL1, CHAMP1, CHD3, CHD4, CHD6, CHD7, CHD8, CHD9, CHERP, CHMP4B, CHMP5, CHORDC1, CHTF18, CIAPIN1, CIC, CIP2A, CIZ1, CKAP5, CLIC1, CLINT1, CLIP1, CLOCK, CLTC, CMTR1, CNDP2, CNN2, CNN3, CNOT1, CNOT12, CNOT4, CNTN2, COIL, COL12A1, COMMD8, COPG2, COPRS, COPS3, COPZ1, COPZ2, CORO1B, CPNE3, CPSF1, CPSF3, CPSF6, CPSF7, CPVL, CREB1, CREB5, CREBBP, CRK, CRKL, CRNKL1, CRTC2, CRTC3, CRYBG2, CSDE1, CSE1L, CSNK2B, CSRP1, CSTB, CSTF2, CSTF2T, CTBP2, CTCF, CTDP1, CTNNA1, CTNNBL1, CTNND1, CTPS1, CTTN, CUEDC2, CUX1, CWC15, CWC22, CWC27, CWF19L1, CWF19L2, CYFIP2, CYLD, DAB2, DAZAP1, DBN1, DBNL, DCD, DCP1A, DCP1B, DDHD1, DDX17, DDX21, DDX42, DDX5, DDX54, DENND4C, DFFA, DHPS, DHX15, DHX29, DHX38, DHX8, DHX9, DIAPH2, DICER1, DIDO1, DKC1, DLGAP5, DNAAF2, DNAJB1, DNAJC17, DNAJC7, DNAJC8, DNAJC9, DNM2, DNMBP, DNMT1, DOK1, DOT1L, DPYSL2, DPYSL3, DPYSL4, DSG1, DSP, DUS2, DUT, DVL2, DVL3, DYNC1H1, DYRK2, EBF3, EDF1, EEF1A1, EEF1A2, EEF1D, EEF1G, EEF2, EFHD2, EGR1, EHD1, EIF2A, EIF2S1, EIF3F, EIF4A1, EIF4B, EIF4E2, EIF4ENIF1, EIF4G2, EIF4H, EIF5, EIF5A, ELF2, ELK3, ELOA, ELOC, EMSY, ENO1, EP300, EP400, EPHA2, EPS15, EPS15L1, EPS8L2, ERBIN, ERC1, ERCC5, ERCC6L, ERF, ERG, ERH, ESF1, ESS2, ETS1, ETV3, ETV4, ETV6, EWSR1, EXOSC10, EYA3, EZR, FAAP20, FAM135A, FAM193A, FAM222B, FAM50A, FAM91A1, FASN, FBRS, FBRSL1, FEN1, FHOD1, FIGN, FIGNL1, FIP1L1, FKBP4, FLNA, FLNB, FLNC, FLYWCH2, FNBP4, FOSL1, FOXJ2, FOXK1, FOXK2, FOXM1, FOXO1, FRMPD3, FUBP1, FUBP3, FUS, G3BP1, GABPA, GAPDH, GATAD2A, GATAD2B, GEMIN5, GGA3, GIGYF1, GIGYF2, GINS1, GLI2, GLO1, GLOD4, GMEB2, GMPS, GPALPP1, GPATCH1, GPATCH11, GPATCH8, GPKOW, GPN1, GPS2, GSDME, GSE1, GTF2A1, GTF2E1, GTF2E2, GTF2F1, GTF2F2, GTF2I, GTF3C4, GTF3C5, H1-0, H1-2, H1-4, H2BC18, H3-4, H4C1, HAT1, HAUS6, HBS1L, HCFC1, HDAC5, HDAC6, HDAC9, HDGF, HDGFL2, HELZ, HEXIM1, HGS, HINT1, HIVEP1, HIVEP2, HLCS, HLTF, HMGB1, HNRNPA0, HNRNPA1, HNRNPA2B1, HNRNPA3, HNRNPAB, HNRNPC, HNRNPD, HNRNPDL, HNRNPF, HNRNPH1, HNRNPH2, HNRNPH3, HNRNPK, HNRNPL, HNRNPM, HNRNPR, HNRNPU, HOXC13, HOXC8, HP1BP3, HS1BP3, HS2ST1, HSF1, HSP90AA1, HSP90AB1, HSPA1A, HSPA4, HSPA5, HSPA6, HSPA8, HSPA9, HSPB1, HSPH1, HTATSF1, IBTK, IFI16, IFIT5, IFT172, IFT74, IGBP1, IGF2BP2, IGF2R, IK, ILF3, ILKAP, INO80D, INPPL1, INTS1, INTS10, INTS12, INTS13, INTS4, INTS9, IP6K1, IP6K2, IPO7, IPO8, IRAK1, IRF2BP1, IRF2BP2, IRF2BPL, IRX3, ISY1, ITPRID2, JMJD1C, JPT1, JUN, JUNB, JUND, JUP, KALRN, KANSL3, KDM1A, KDM2B, KDM3A, KDM3B, KDM6A, KEAP1, KHDC4, KHSRP, KIAA1143, KIAA1217, KIF16B, KIF23, KIF2A, KIF2C, KIF4A, KIF5B, KLF5, KMT2A, KMT2D, KMT2E, KNL1, KPNA1, KPNA3, KPRP, KRT17, KRT18, L3MBTL3, LARP1, LASP1, LCOR, LDB1, LDHA, LDHB, LENG8, LGALS1, LIG1, LIMA1, LIMD1, LIN54, LIX1L, LMNA, LPP, LRBA, LRPPRC, LRTM3, LSM14B, LUC7L3, LYPLA2, LZIC, MACF1, MAD2L2, MAGEA4, MAGED1, MAGED2, MAGOHB, MAML1, MAP1A, MAP1B, MAP2K3, MAP3K20, MAP4, MAPRE1, MARF1, MARK2, MASTL, MATR3, MBNL1, MCCC1, MCM3, MCM3AP, MCM4, MDC1, ME2, MED1, MED12, MED15, MED23, MED6, MEF2D, METTL14, METTL3, MFAP1, MGA, MIA3, MICAL3, MIDEAS, MISP, MITF, MKI67, MLF2, MLH1, MLLT1, MLLT10, MLLT6, MNAT1, MNT, MORC4, MPRIP, MRE11, MRTFB, MSANTD2, MSH2, MSH6, MSRB3, MTA1, MTA2, MTF1, MTHFD1, MTUS1, MVP, MYBL2, MYH14, MYH7B, MYH9, MYL12A, MYSM1, N4BP1, N4BP2, NAB2, NACA, NACC1, NACC2, NANP, NAP1L1, NASP, NAT10, NBN, NCAPH, NCK1, NCOA1, NCOA2, NCOA3, NCOA6, NCOR1, NCOR2, NDRG1, NDRG3, NECAP1, NEDD4L, NEDD8, NEK9, NELFA, NELFCD, NELFE, NES, NF1, NFAT5, NFATC1, NFIA, NFIB, NFIC, NFIX, NFKB2, NFKBIE, NFRKB, NIPAL4, NIPBL, NKX2-5, NME2, NMT1, NOB1, NOL11, NONO, NOP2, NOSIP, NPAT, NPEPPS, NPLOC4, NPM1, NR0B1, NR2C1, NR2C2, NR3C1, NRBF2, NSFL1C, NSRP1, NUCKS1, NUCLEOLIN, NUDC, NUDCD3, NUDT2, NUDT21, NUDT5, NUFIP2, NUMA1, NUMB, NUMBL, NUP107, NUP133, NUP153, NUP214, NUP37, NUP50, NUP54, NUP58, NUP62, NUP88, NUP98, NYNRIN, OASL, OGA, OGT, ORC2, OSBPL9, OTUD4, OTUD5, PABPC1, PABPN1, PAGE2, PAICS, PAK2, PALLD, PAPOLA, PAPOLG, PAPSS1, PARP1, PARP12, PARP4, PASK, PATL1, PAXBP1, PBK, PC, PCBP1, PCBP2, PCBP4, PCCA, PCCB, PCF11, PCLO, PCM1, PCMT1, PCNP, PDAP1, PDCD4, PDCD5, PDLIM4, PDLIM5, PDLIM7, PDS5A, PES1, PEX5, PFDN2, PFKFB2, PFKL, PGAM1, PGRMC2, PHAX, PHB2, PHC1, PHC3, PHF20L1, PHF3, PHKA1, PHRF1, PIAS1, PICALM, PIH1D1, PIK3CG, PIKFYVE, PKM, PLAA, PLEC, PLEKHA5, PLIN3, PLRG1, PML, PMS1, PMS2, PNISR, PNN, POGZ, POLD1, POLD3, POLDIP3, POLH, POLR2A, POLR2B, POM121, POM121C, POU2F1, PPFIBP1, PPIA, PPID, PPIL2, PPIL4, PPIP5K2, PPM1B, PPM1G, PPME1, PPP1CA, PPP1R10, PPP1R13L, PPP2R3A, PPP4R1, PPP4R3A, PPP4R3B, PPP6R3, PPWD1, PQBP1, PRCC, PRDM2, PRDX1, PRDX6, PREX1, PRKDC, PRMT7, PROSER1, PRPF3, PRPF31, PRPF4, PRPF40A, PRPF40B, PRR12, PRRC1, PRRC2A, PRRC2B, PRRC2C, PRUNE1, PSMD1, PSMD12, PSMD4, PSMD8, PSME3, PSME3IP1, PSPC1, PTAR1, PTBP1, PTK2, PTPN11, PTPN12, PTPN2, PTPN23, PUF60, PUS7, PXN, PYGO2, QKI, QRICH1, RAB1A, RACK1, RAD18, RAD21, RAD54L2, RAF1, RAN, RANBP2, RANBP3, RANGAP1, RARS1, RAVER1, RAVER2, RB1, RBBP6, RBBP7, RBBP8, RBM10, RBM11, RBM12, RBM12B, RBM14, RBM17, RBM20, RBM22, RBM25, RBM26, RBM27, RBM33, RBM39, RBM4, RBM5, RBM6, RC3H1, RCC2, RECQL, RELA, RERE, RFC1, RFC4, RFX1, RGPD8, RIC8A, RING1, RIPK1, RNF113A, RNF216, RNGTT, RNMT, RPA1, RPAP3, RPL11, RPL14, RPL15, RPL18, RPL18A, RPL24, RPL27A, RPL28, RPL3, RPL4, RPL6, RPL8, RPL9, RPLP2, RPRD2, RPS11, RPS15A, RPS21, RPS23, RPS27, RPS3, RPS3A, RPS6, RPS6KA1, RPS8, RPUSD2, RREB1, RRP12, RSBN1, RSBN1L, RSRC2, RTCB, RTF1, RTN4, RUNX1, RUNX2, RUSC2, RUVBL1, RXRA, S100A11, SACK1H, SAFB, SAFB2, SAGE1, SALL1, SAMD9, SAMD9L, SAMHD1, SAP130, SAP30BP, SART1, SART3, SBNO1, SCAF1, SCAF11, SCAF4, SCAF8, SCML2, SCNN1D, SCYL2, SDCBP, SDE2, SEC13, SEC23IP, SEC24A, SEC24B, SENP6, SERBP1, SET, SETD2, SETX, SF1, SF3A1, SF3B1, SF3B2, SF3B3, SFPQ, SFSWAP, SH3PXD2B, SHC1, SIN3A, SIN3B, SIRT2, SIX4, SKA3, SLC10A3, SLC25A3, SLC25A5, SLC4A1AP, SLK, SLU7, SLX9, SMAP2, SMARCA2, SMARCA4, SMARCA5, SMARCAD1, SMARCAL1, SMARCC1, SMARCC2, SMARCD2, SMARCE1, SMCHD1, SMCR8, SMG7, SMNDC1, SMTN, SNAP29, SNRNP200, SNRPA1, SNRPB, SNRPC, SNRPD1, SNRPD2, SNRPD3, SNRPG, SNW1, SNX1, SNX2, SNX6, SON, SOX9, SP100, SP8, SPAG5, SPAG7, SPART, SPDL1, SPEN, SPTAN1, SPTBN1, SPTBN4, SQSTM1, SRCAP, SREK1, SRFBP1, SRP68, SRPRA, SRRM1, SRRM2, SRRT, SRSF11, SSB, SSBP4, SSH3, SSR1, SSRP1, ST13, STAG1, STAG2, STAM, STAM2, STAT1, STAT2, STAT3, STAT6, STIP1, STK38, STMN1, STRAP, STRIP1, STRN3, SUB1, SUGP1, SUGP2, SUGT1, SUPT5H, SUPT6H, SURF4, SVEP1, SWAP70, SYMPK, SYNE1, SYNJ1, SYNJ2, SYNRG, SYTL2, SZT2, TACC1, TAF1, TAF15, TAF2, TAF4, TAF6, TAF7, TAF9, TAGLN, TAGLN2, TANGO6, TAOK3, TARDBP, TASOR, TASOR2, TBC1D15, TBC1D8, TBCB, TBKBP1, TBX15, TBX3, TCERG1, TCF12, TCF20, TCF3, TCF7L2, TCOF1, TCP1, TDP2, TEAD1, TEAD4, TET1, TET2, TET3, TFCP2, TFDP1, TFE3, TFIP11, THOC2, THOC7, THRAP3, TIPRL, TJP1, TK1, TKT, TLE1, TLE2, TLE3, TLE5, TLK2, TLN1, TLN2, TMEM33, TMOD3, TMPO, TMSB10, TMSB4X, TNRC18, TNRC6A, TNRC6B, TNS1, TOP2A, TOX4, TP53BP1, TPR, TPX2, TRAF3IP2, TRERF1, TRIM28, TRIM33, TRIM37, TRIM56, TRIML2, TRIO, TRIP6, TRMT5, TRMT6, TRPS1, TSHZ3, TTC14, TTC9C, TTF2, TTN, TUBA1B, TUBA1C, TUBA3E, TUBB, TUBB3, TUBB6, TWF1, TWF2, TXN, TXNDC9, TXNL1, TXNRD1, U2AF1, U2AF2, U2SURP, UBA1, UBA3, UBAP1, UBAP2, UBAP2L, UBC, UBE2M, UBFD1, UBN1, UBN2, UBR5, UBXN7, UFD1, UIMC1, UNC45A, USP14, USP15, USP28, USP5, USP54, USP7, UTRN, VAT1, VBP1, VCPIP1, VDAC2, VEZF1, VGLL4, VIM, VPS25, VPS72, WAC, WAPL, WBP11, WBP4, WDHD1, WDR33, WDR36, WDR43, WDR5, WDR70, WIPI1, WIPI2, WRNIP1, WWOX, XAB2, XIAP, XIRP2, XPC, XRCC5, XRCC6, XRN1, XRN2, YAP1, YEATS2, YJU2, YKT6, YLPM1, YTHDF1, YTHDF2, YWHAB, YY1, ZBTB10, ZBTB21, ZBTB33, ZBTB35, ZBTB4, ZC3H11A, ZC3H14, ZC3H18, ZC3H4, ZC3H7A, ZCCHC8, ZDBF2, ZEB1, ZFAND3, ZFHX3, ZFR, ZFYVE1, ZGRF1, ZHX1, ZHX2, ZHX3, ZMIZ1, ZMIZ2, ZMYM1, ZMYM2, ZMYM4, ZNF143, ZNF148, ZNF185, ZNF207, ZNF217, ZNF280C, ZNF281, ZNF318, ZNF362, ZNF384, ZNF451, ZNF503, ZNF516, ZNF574, ZNF608, ZNF609, ZNF638, ZNF703, ZNF830, ZRANB2, ZSCAN18, ZYX
